Paper: PMC11529862
Gene lists read by software from the paper's tables and supplementary files (Rummagene). Names were converted to human gene symbols, whatever the organism studied; row order is not kept.

Column: 1294.nxml-Table_1-Chr
Genes (15): DGKD, PLG, AGPAT4, MEPE, SLC2A9, EDN3, APOE, SPTA1, SLC22A3, UGT1A8, SLC22A2, USP40, SAMM50, LPA, WDR1
